Paper: PMC8059806 (part 22 of 52)
Gene lists read by software from the paper's tables and supplementary files (Rummagene). Names were converted to human gene symbols, whatever the organism studied; row order is not kept.

Column: pone.0249406.s001.xlsx-2285j-Unnamed_2
Genes (1516): AASS, ABAT, ABCB8, ABCD3, ABHD17C, ABHD6, ABHD8, ABI3, ABITRAM, ABR, ACADSB, ACAP3, ACBD3, ACBD7, ACLY, ACOX2, ACSL5, ACTR1A, ACTR2, ACYP2, ADAMTS19, ADAT1, ADCY6, ADGRF5, ADSS2, AFAP1L2, AGO4, AGPAT5, AGR2, AHCY, AHCYL2, AKAP10, AKAP6, AKT1S1, ALB, ALDH1L1, ALDH3A2, ALDH5A1, ALDOA, ALG10, ALPL, AMD1, AMDHD1, ANGEL2, ANGPTL7, ANK3, ANKRD10, ANKRD16, ANKRD40, ANKRD6, ANTXR2, AOC3, AP5Z1, APBA2, APEX1, APH1A, APLNR, APOL1, APOLD1, APP, AQP4, AQP5, ARFIP1, ARFRP1, ARHGAP1, ARHGAP9, ARHGEF3, ARHGEF7, ARL11, ARL6, ARL6IP4, ARLN, ARMC1, ARMC7, ARRDC2, ARRDC4, ARSB, ART1, ASB5, ASB8, ASH1L, ASPN, ATG13, ATG14, ATG4B, ATG4C, ATG9A, ATOSB, ATP13A4, ATP6V0A1, ATP6V0A2, ATP6V0B, ATP6V1C1, ATP6V1D, ATPSCKMT, AURKB, AXIN2, AZI2, AZIN1, B2M, B3GALT2, B4GALT1, BACH2, BAZ1B, BAZ2A, BCAS4, BCL2L2, BCO2, BEND5, BET1L, BEX2, BIN1, BLOC1S6, BLTP2, BLVRA, BOD1L1, BORCS8, BPNT2, BRF2, BRMS1L, BTG1, BTK, BUD31, C17orf67, C17orf75, C1QB, C1QC, C1QTNF3, C1R, C1orf122, C6, C6orf89, C8A, CA13, CA14, CA8, CADM4, CALB1, CALCRL, CALHM4, CALU, CAMK2B, CAMK2G, CAMK2N1, CAMSAP1, CAMSAP3, CANX, CAPN2, CAPRIN2, CAPSL, CAPZA1, CAT, CAVIN4, CBR4, CBX6, CBY1, CCDC117, CCDC120, CCDC127, CCDC136, CCDC170, CCDC28B, CCDC32, CCDC86, CCIN, CCKAR, CCL4, CCN1, CCNB1IP1, CCNC, CCND1, CCND3, CCNG1, CCNT2, CCR7, CCR9, CCSER2, CD109, CD1A, CD1D, CD247, CD300LG, CD302, CD38, CD3D, CD47, CD53, CD83, CD86, CD99L2, CDC27, CDC40, CDC42BPG, CDC42EP1, CDC42EP4, CDC42SE1, CDC5L, CDCA7, CDCA8, CDH10, CDK10, CDK18, CDK2AP1, CDKAL1, CDKN1A, CDKN2B, CDKN2D, CDV3, CDX1, CDYL, CELF1, CEMIP2, CENPA, CENPI, CEP112, CEP20, CEP63, CERS3, CFAP418, CFAP97, CFAP97D1, CHAC2, CHCHD3, CHD2, CHIC2, CHMP1A, CHMP3, CHMP4B, CHMP5, CHMP7, CHN1, CHODL, CHORDC1, CHST1, CHST10, CHST2, CHTF18, CHTF8, CHURC1, CIPC, CKS2, CLCN4, CLDN12, CLEC1A, CLEC7A, CLHC1, CLIP1, CLMP, CLNS1A, CLYBL, CNBP, CNIH1, CNN1, CNTROB, COA7, COG2, COG6, COG8, COIL, COL17A1, COL2A1, COL6A3, COMMD1, COPA, COPRS, COPS3, COPS7B, CPE, CPEB3, CPEB4, CPLANE2, CPLX2, CPPED1, CPS1, CPSF4, CPT1A, CREB1, CREG1, CRHBP, CRISP3, CRP, CRYM, CSDE1, CSE1L, CSTF1, CSTF2T, CT55, CTDSP2, CTNNB1, CTNS, CTPS1, CTTN, CTU1, CWC25, CXCL10, CXCL3, CXCR2, CXorf38, CYB561A3, CYFIP2, CYP2C18, CYP2U1, CYP39A1, D2HGDH, DAB2, DAP3, DBH, DBNDD1, DBX1, DCAF10, DCAF17, DCLK1, DCP1A, DCXR, DDAH1, DDHD2, DDIT4, DDX19A, DDX23, DDX4, DDX52, DDX6, DECR2, DEK, DENND2A, DENND2B, DENND2C, DENR, DEPTOR, DFFA, DGAT2, DGKA, DGKD, DHRS11, DHX38, DIAPH3, DIP2B, DKK2, DLG5, DLX3, DLX4, DMAC2L, DNAJA1, DNAJB2, DNAJC16, DNAJC18, DNAJC24, DNAJC27, DNAJC9, DNASE1, DNM1, DNM2, DNMBP, DNMT1, DOCK10, DOHH, DPM2, DPP8, DPPA3, DPYSL2, DR1, DRD1, DRG2, DSG1, DSG3, DSTYK, DTNA, DTNB, DUOXA1, DUS4L, DUSP10, DUSP14, DUSP3, DYNC1I1, EAF2, EBAG9, ECE1, ECHDC1, ECPAS, ECT2, EFHD1, EFNA2, EI24, EIF2B1, EIF2B2, EIF2B5, EIF3L, EIF4EBP2, EIF5, ELMO2, ELMOD1, ELMOD2, ELOVL4, EME1, ENDOD1, ENDOU, ENPP1, ENPP4, ENTR1, EOGT, EP400, EPAS1, EPC2, EPM2A, ERCC6L2, ERG, ERLIN1, ESCO2, ESPL1, ESRP1, ESRRA, ESX1, ESYT1, ETV6, EVC, EXOC6, F3, FAM117A, FAM117B, FAM120C, FAM124B, FAM135B, FAM13A, FAM161A, FAM162B, FAM167A, FAM168B, FAM174B, FAM177A1, FAM3C, FAM50A, FAR2, FARP1, FAS, FBH1, FBLN1, FBXL14, FBXL17, FBXL3, FBXO15, FBXO21, FBXO38, FBXO9, FCHSD1, FEM1A, FEM1B, FEM1C, FGB, FGD5, FGF2, FGFR2, FHIP1A, FIBIN, FKBP1A, FKBP5, FLNB, FMO2, FN1, FNBP1L, FOLH1, FOSB, FOXA3, FOXO4, FOXP1, FRMD4A, FRMD8, FRZB, FUBP3, FUT1, FXR1, GABRA1, GAD1, GALC, GALNT18, GANAB, GAP43, GAR1, GARIN1A, GAS7, GATA1, GATB, GCFC2, GDA, GDAP1, GDI2, GEM, GFRA1, GFRA3, GGCT, GGT7, GIMAP1, GIMAP7, GINS3, GIT2, GJA1, GJC2, GKN1, GLCE, GLRX5, GLTP, GLUL, GMFB, GMNN, GNG4, GNG7, GOLIM4, GOLM2, GOLPH3, GORASP2, GOSR2, GOT1, GPAM, GPR17, GPR52, GPR6, GPR65, GPR68, GPS1, GPX2, GRAMD2B, GRB10, GRIA2, GRK4, GSTA5, GTF2A1, GTF2H4, GTF2I, GTF3C2, GTPBP1, GUCA1B, GUCY1B1, GUCY2F, H1-3, H2BC15, H2BC21, H3-3A, HACE1, HADHB, HAND1, HAUS2, HAVCR2, HBP1, HBS1L, HCFC2, HEATR1, HEATR3, HELLS, HERPUD2, HGD, HGFAC, HHEX, HIF1AN, HIF3A, HIRIP3, HKDC1, HMGN2, HMGN4, HNRNPA2B1, HNRNPDL, HNRNPH1, HNRNPK, HOMER1, HOMER2, HORMAD1, HRC, HSD17B7, HSF1, HSPA4, HSPB8, HSPBAP1, HTR4, IARS1, ID1, ID2, IER2, IFIH1, IFNGR1, IFT22, IFT38, IGF2BP3, IGFBP6, IKZF2, IKZF5, IL15RA, IL1RN, IL20RB, IL21R, IL4R, ILDR2, ILF3, ILKAP, IMPA1, IMPACT, INA, ING4, INSIG1, INTS11, INTS3, INTS4, IPO5, IQCB1, IQCC, IQGAP1, IRAK4, ISCU, ISG20L2, ITFG1, ITGA3, ITK, ITPA, ITPRIP, IVD, IVNS1ABP, JAG1, JAGN1, JAM3, JCAD, JDP2, JPH1, JPT1, JUP, KAT7, KBTBD4, KCNA2, KCNAB1, KCNB1, KCNC4, KCNIP2, KCNJ11, KCNJ14, KCNJ2, KCNMB1, KCNMB4, KCTD10, KCTD11, KCTD17, KCTD20, KCTD4, KCTD5, KDM1B, KDR, KEAP1, KHNYN, KIAA1143, KIAA1549, KIF5B, KIF7, KLF4, KLF6, KLHL13, KLHL18, KLHL33, KLHL7, KLHL8, KLHL9, KMT5B, KRT10, KRT27, KRT28, KRT32, KRT34, KRT6A, KRT80, L2HGDH, LAMP1, LAMP2, LAS1L, LASP1, LAT2, LCK, LCORL, LEMD2, LEPROTL1, LETMD1, LFNG, LGMN, LHFPL4, LHX3, LIG1, LIMA1, LIMK2, LIN7C, LIX1L, LMBR1, LMO7, LMOD3, LOX, LPAR3, LRATD1, LRP11, LRR1, LRRC10B, LRRC17, LRRC47, LRRC57, LRRC71, LRRFIP1, LRSAM1, LSG1, LSM2, LSS, LURAP1L, LYPLA1, LYSET, LYSMD1, MAB21L1, MAB21L4, MAD2L1BP, MAL, MALL, MAP2K4, MAP7D2, MAPK13, MAPK8, MARCHF2, MARCHF7, MARCHF8, MARCHF9, MARCKS, MARK1, MARVELD1, MAT2A, MAT2B, MBL2, MBLAC2, MCAM, MCC, MCL1, MCM2, MCOLN1, MCOLN2, MCTP2, MED13L, MED20, MED22, MED9, MEN1, MEOX1, MEOX2, MFAP3, MFN1, MGARP, MGAT4B, MIA3, MICU1, MIEF1, MIGA2, MKS1, MLF2, MMP1, MMP19, MOB4, MOCS2, MOCS3, MON1B, MOSPD1, MPHOSPH6, MPP2, MPV17L, MRAS, MRE11, MREG, MRM2, MRPL10, MRPL14, MRPL20, MRPL46, MRPL51, MRPS23, MRPS26, MSMO1, MSR1, MT4, MTA2, MTCH2, MTDH, MTERF4, MTG1, MTHFR, MTMR6, MTMR7, MTSS1, MUS81, MUSK, MVK, MXD3, MYB, MYBPH, MYCBP2, MYNN, MYO19, MYOD1, MYOM2, MYOZ3, MYPN, NAA15, NAB1, NACA, NAGPA, NAP1L5, NAPG, NAT1, NAT9, NCALD, NCAM1, NCBP1, NCBP2, NCKAP1L, NCOA4, NDRG1, NDRG4, NDST1, NDUFA9, NDUFS6, NDUFV3, NECTIN4, NEDD1, NEDD4, NET1, NEURL2, NEUROD6, NFE2L3, NFYB, NHERF2, NIP7, NIT1, NKIRAS1, NKIRAS2, NKX2-3, NLGN2, NLGN3, NMNAT1, NMT2, NOL4, NOL6, NOS3, NPC2, NPM3, NPTX2, NPY1R, NR2C2, NRAS, NRCAM, NRP1, NSD3, NSG2, NSUN3, NSUN6, NT5C2, NTN4, NUCLEOLIN, NUDCD1, NUDCD3, NUDT3, NUDT4, NUDT5, NUDT7, NUDT9, NUP58, NUP93, NUTF2, NXN, NXT2, OBSL1, OCRL, ODAD4, ODF4, OGFOD2, OLFM3, OPALIN, ORAI3, ORMDL3, OSBPL2, OSTM1, OTUB2, OTUD4, OTULIN, OTX2, OVOL2, P3H2, PABPN1, PACRGL, PACSIN1, PACSIN2, PAFAH1B2, PAIP2, PAK1, PALM2AKAP2, PAQR7, PARD6G, PARG, PARN, PARP11, PARP12, PARP16, PATJ, PAXBP1, PCDH18, PCDHA13, PCDHGC3, PCED1A, PCGF2, PCGF5, PCMTD1, PCMTD2, PCOLCE2, PCSK1, PDCD10, PDCD2, PDE1A, PDE4B, PDE6A, PDHA1, PDK2, PDK4, PDXDC1, PECAM1, PELI1, PERP, PEX1, PFKFB3, PGAP2, PGAP4, PGM1, PGM2L1, PGM5, PGPEP1, PGS1, PHACTR4, PHC2, PHF2, PHF5A, PHYHIPL, PHYKPL, PID1, PIGM, PIGN, PIGS, PIK3IP1, PINK1, PIP5K1A, PJVK, PKLR, PKP4, PLA2G15, PLA2G2F, PLA2R1, PLAU, PLCXD3, PLD3, PLEKHA3, PLIN1, PLIN2, PLIN5, PLP2, PLPBP, PLXDC1, PLXDC2, PMM2, PMPCA, PNMA1, PNMA2, PNPLA1, PNPT1, PNRC1, PNRC2, POFUT2, POFUT3, POLB, POLDIP2, POLDIP3, POLL, POLR1D, POLR2E, POLR3A, POLR3B, POLR3F, POLR3K, POMK, PON3, PPARA, PPARGC1A, PPFIA4, PPIB, PPID, PPIE, PPIL4, PPIL6, PPP1CC, PPP1R14C, PPP1R1A, PPP1R35, PPP1R3C, PPP2R2A, PPP2R2B, PPP2R5D, PPP6R3, PRDM1, PRELID2, PRICKLE1, PRKAB1, PRKACB, PRKD3, PRKRA, PRMT2, PRND, PRPF4, PRPF40B, PRPSAP2, PRSS35, PRUNE1, PRUNE2, PRXL2A, PSAT1, PSMD13, PSMD4, PSMG1, PSTPIP2, PTCH1, PTDSS1, PTGER2, PTGER4, PTGS1, PTK2, PTP4A3, PTPN7, PTPRM, PUDP, PXMP4, QDPR, QPCTL, QRSL1, QSOX1, RAB10, RAB18, RAB33B, RAB35, RAB39B, RAB4A, RABL3, RAD17, RAD18, RAD21, RAMP3, RAP2B, RAPGEF2, RAPGEF4, RASA3, RASEF, RASGRP3, RASSF1, RASSF5, RAVER1, RBBP4, RBBP9, RBFA, RBM11, RBM14, RBM27, RBM4, RBM5, RBM8A, RBMS1, RBMS2, RBP1, RBX1, RDX, REEP2, RELT, RETREG2, REV3L, REXO4, RFC2, RFC5, RFT1, RGN, RGS2, RGS8, RHCG, RHOB, RHOC, RHOT1, RHOT2, RIC8A, RICTOR, RIMS2, RMI2, RMND1, RNF114, RNF128, RNF145, RNF157, RNF185, RNF187, RNF38, RORB, RPH3A, RPL15, RPL21, RPRD1A, RPRD1B, RPUSD3, RRBP1, RRM2B, RRP15, RRP36, RSL1D1, RSRC2, RTN1, RTN3, RUBCNL, RUFY4, RWDD1, S1PR5, SACM1L, SALL2, SAP18, SARAF, SART1, SASS6, SATB1, SC5D, SCARB2, SCD5, SCGN, SCN2A, SCN4B, SCO1, SCRN1, SCRN3, SDAD1, SDF2L1, SDHAF3, SEH1L, SELE, SEMA4D, SEMA4F, SEMA5B, SEMA7A, SENP5, SENP6, SERTAD3, SERTAD4, SESN1, SETD6, SETMAR, SEZ6, SF1, SF3B1, SFRP1, SFT2D2, SFXN2, SGCB, SGK1, SGPL1, SGPP1, SGSH, SHB, SHISA2, SHTN1, SIAH2, SIDT2, SIGIRR, SIK2, SINHCAF, SIRAL2, SIRPA, SIRPB1, SIRT2, SIRT6, SKA3, SLA, SLA2, SLC11A2, SLC13A3, SLC13A4, SLC14A1, SLC16A4, SLC17A6, SLC17A7, SLC19A3, SLC1A3, SLC1A4, SLC20A2, SLC22A17, SLC25A12, SLC25A24, SLC25A25, SLC25A26, SLC25A30, SLC25A33, SLC25A35, SLC25A42, SLC25A44, SLC25A51, SLC26A11, SLC2A10, SLC2A2, SLC30A7, SLC35A1, SLC35A2, SLC35A3, SLC35A5, SLC35E1, SLC35E3, SLC35F5, SLC37A1, SLC38A9, SLC39A14, SLC39A8, SLC39A9, SLC3A2, SLC40A1, SLC44A2, SLC46A1, SLC46A3, SLC48A1, SLC49A4, SLC5A1, SLC5A6, SLC6A1, SLC6A15, SLC6A2, SLC6A7, SLC71A1, SLC7A10, SLC7A6, SLC9A4, SLK, SMAD5, SMARCE1, SMG7, SMO, SMYD1, SNAP23, SNAP25, SNAPIN, SNCAIP, SND1, SNRPC, SNX11, SNX12, SNX24, SNX7, SOCS2, SOCS5, SORL1, SOSTDC1, SP7, SPATA2, SPATS2L, SPDEF, SPIN1, SPOCK1, SPOCK2, SPOP, SPR, SPRY1, SPRY4, SPTA1, SRP72, SRPK1, SRSF1, SRSF2, SS18L1, ST3GAL6, ST6GALNAC6, ST8SIA6, STARD7, STC1, STIMATE, STIP1, STK25, STK26, STK35, STK38L, STMN4, STOM, STX1A, STXBP1, SUCLG1, SULF2, SULT2A1, SUMO1, SUMO3, SUPT16H, SURF6, SUV39H1, SV2B, SYNC, SYNPR, TAB2, TAF7, TAL1, TANK, TAP1, TATDN2, TAX1BP1, TBC1D19, TBC1D20, TBC1D9B, TBCC, TBX20, TCAF1, TCHP, TCP11, TDG, TDP1, TEAD2, TECTB, TERF1, TESC, TEX14, TFAP4, TFE3, TFEC, TFF3, TGFB3, TGFBR2, TGIF1, THAP10, THBS1, THEM6, THOP1, THRSP, THTPA, THUMPD1, TICAM2, TIMCC, TIMM22, TIPE1, TKTL1, TLCD1, TLK2, TLR10, TLR2, TLR4, TM4SF1, TM4SF18, TM4SF20, TM6SF2, TM7SF3, TM9SF3, TMBIM6, TMCC2, TMEM120B, TMEM131L, TMEM139, TMEM161A, TMEM167A, TMEM215, TMEM229B, TMEM25, TMEM260, TMEM35A, TMEM41B, TMEM44, TMEM51, TMEM59L, TMEM80, TMEM87A, TMOD1, TMPO, TMSB4X, TMUB2, TMX3, TNFRSF11A, TNFRSF21, TNFSF13, TNFSF18, TNFSF8, TNPO1, TNRC6C, TNS3, TOLLIP, TOM1, TOMM40, TOMM70, TOP3A, TOPORS, TOR3A, TOX, TRAPPC11, TRAPPC2L, TRARG1, TRIM25, TRIM32, TRIM47, TRMT10A, TRMT1L, TRMT61A, TRPC4, TSC22D2, TSKU, TSPAN14, TSPAN17, TSPAN3, TSPYL1, TSPYL4, TTC21B, TTC27, TTI1, TTLL11, TTLL12, TTPAL, TUFT1, TWSG1, TXNIP, TXNL4B, TXNRD1, UBA1, UBA6, UBAC1, UBE2L3, UBE2N, UBE2Z, UBE3C, UBE4B, UBL4B, UBR5, UBR7, UCHL5, UGDH, UHRF1, ULK3, UNG, UPP2, URI1, USO1, USP11, USP20, USP22, USP27X, USP30, USP46, UTP11, UTP23, VAMP3, VARS2, VAT1, VAT1L, VAV3, VCP, VDAC1, VEGFD, VMA21, VPS26B, VPS26C, VPS36, VPS50, VSIG1, VSTM2A, VTI1A, WAC, WARS1, WASF1, WASF2, WASL, WBP2NL, WDFY2, WDR81, WNT3A, WRAP73, WWC1, WWP1, WWTR1, XDH, XKR8, XPO1, XPO7, XRCC2, YARS2, YIPF5, YIPF6, YIPF7, YPEL5, YTHDC1, YTHDF1, YTHDF3, ZBTB1, ZBTB43, ZBTB44, ZBTB9, ZCCHC3, ZDHHC14, ZDHHC6, ZDHHC8, ZFAND3, ZFAND4, ZFAND5, ZFYVE16, ZFYVE27, ZIC2, ZMAT2, ZMYND8, ZNF148, ZNF189, ZNF19, ZNF266, ZNF274, ZNF286A, ZNF304, ZNF317, ZNF34, ZNF341, ZNF419, ZNF483, ZNF583, ZNF608, ZNF674, ZNF704, ZNF830, ZSCAN12, ZSCAN2, ZSWIM7, ZZZ3

Column: pone.0249406.s001.xlsx-2285l-Unnamed_1
Genes (1793): AACS, AADAT, ABAT, ABCA10, ABCB8, ABCC5, ABCD1, ABCF2, ABHD17C, ABHD5, ABHD6, ABLIM3, ABR, ACAA2, ACAD10, ACADM, ACBD3, ACBD4, ACE2, ACP3, ACSL1, ACTN1, ACTR1A, ACTR2, ACVR1B, ACVRL1, ADAM19, ADAR, ADAT1, ADCK1, ADCK2, ADCY6, ADCY7, ADGRD1, ADGRF5, ADGRL1, ADH4, ADRB3, AEBP2, AFDN, AFF1, AFTPH, AGPAT5, AHCTF1, AHCYL1, AHCYL2, AHSA1, AIMP2, AK3, AKAP10, AKAP7, AKAP8, AKIRIN1, AKIRIN2, AKR1B1, AKR1D1, ALDH1L2, ALDH5A1, ALDH9A1, ALG10, ALG11, ALKBH1, ALKBH2, ALKBH5, AMPH, ANAPC13, ANAPC16, ANGEL2, ANGPTL2, ANGPTL5, ANGPTL7, ANK3, ANKH, ANKRA2, ANKRD17, ANKRD27, ANKRD35, ANKRD39, ANKS4B, ANO1, ANOS1, ANP32A, ANTXR2, ANXA6, AP1M1, AP5B1, APBA2, APC, APH1A, APLF, APLNR, APOL3, APOLD1, APP, APPL2, ARF1, ARF5, ARFGEF1, ARG1, ARHGAP12, ARHGAP18, ARHGDIB, ARHGEF2, ARHGEF3, ARID5A, ARL11, ARL6IP6, ARMC8, ARPC1A, ARPC5, ARPC5L, ARPP19, ARSB, ASAP1, ASB3, ASB5, ASB6, ASF1B, ASH1L, ATAD1, ATF1, ATG14, ATP2A2, ATP6AP1, ATP6AP2, ATP6V0A2, ATP6V1B2, ATXN7L1, ATXN7L3, ATXN7L3B, AUP1, AURKB, AXIN2, AZIN1, B4GALNT3, B4GALT6, B4GALT7, BAIAP2L1, BAMBI, BAZ1B, BAZ2A, BCAN, BCAS4, BCL2L14, BCL2L2, BET1L, BFAR, BGN, BIN3, BLOC1S6, BLTP3B, BMP2, BOD1, BOD1L1, BOLA1, BORCS7, BRAF, BRD3, BRMS1L, BSDC1, BTBD6, BTF3L4, BZW1, C17orf67, C1QTNF1, C1QTNF3, C1QTNF6, C1R, C1S, C1orf216, C2CD2, C2CD5, C3AR1, C6orf89, C9orf40, CA12, CA5B, CA6, CAB39, CABP4, CALB2, CALCOCO2, CALCRL, CALHM4, CALML4, CAMK2D, CAMKV, CAPN5, CAPSL, CARF, CASC3, CASP2, CASP6, CASR, CAST, CASTOR1, CATSPERD, CAV3, CAVIN4, CBFB, CBLC, CBLN2, CBLN4, CBS, CBX1, CBX6, CBY1, CCDC117, CCDC127, CCDC137, CCDC166, CCDC3, CCDC69, CCDC77, CCDC88C, CCDC92, CCDC97, CCL22, CCNI, CCNL1, CCNL2, CCNT2, CCR1, CCR4, CCSAP, CCSER1, CCT5, CD14, CD1A, CD22, CD274, CD37, CD44, CD46, CD82, CD86, CD93, CD99, CD99L2, CDC20, CDC25C, CDC27, CDC40, CDC42BPG, CDC42SE1, CDC42SE2, CDC5L, CDC7, CDCA8, CDH3, CDK11B, CDK3, CDKAL1, CDKL1, CDKN1B, CDKN2AIP, CDKN2B, CDS2, CDV3, CELF3, CEP20, CEP290, CERS2, CERS3, CFAP97, CFAP97D1, CGGBP1, CGN, CHAF1B, CHD2, CHERP, CHMP1A, CHMP2B, CHODL, CHRNA1, CHST2, CHST4, CHUK, CHURC1, CIAO1, CIAPIN1, CIRBP, CKB, CLCN2, CLDN16, CLEC1A, CLIP1, CLSTN3, CMBL, CMC4, CMPK1, CMTM2, CMTM4, CMTM5, CNBP, CNGA3, CNIH1, CNKSR3, CNNM4, CNOT12, CNOT6, CNOT9, CNP, CNTRL, COBL, COIL, COL17A1, COL8A1, COLEC12, COLGALT1, COP1, COPS3, COPS7B, COQ8A, CORO1B, CORO1C, CORO2A, COX10, COX19, COXFA4, CPE, CPEB4, CPLANE1, CPNE3, CPPED1, CPSF4, CREB3, CREBBP, CREBL2, CREBRF, CREBZF, CRISPLD2, CRK, CRLF3, CRTC2, CRYAA, CRYBG2, CSDC2, CSGALNACT1, CSMD3, CSNK1D, CSNK1G3, CSNK2A2, CSTF1, CSTF2, CSTF2T, CT47B1, CTC1, CTCF, CTCFL, CTDSP1, CTNND1, CTNS, CTPS1, CTSB, CTTN, CUEDC1, CXCL12, CXCL13, CXCL2, CXCR6, CYB5R1, CYP27A1, CYP27B1, CYP4A11, CYP51A1, CYTH1, DAAM1, DAB2, DAP, DAZL, DBF4, DCAF11, DCK, DCLK1, DCLK3, DCP1A, DCTD, DCXR, DDAH1, DDIT4L, DDN, DDR1, DDX23, DDX55, DDX6, DEDD, DELE1, DENND10, DENND1A, DEXI, DFFA, DGKD, DHFR, DHRS11, DHRS13, DHX57, DIP2B, DIS3L2, DKK2, DKK3, DLG3, DLG5, DLGAP3, DLX1, DLX3, DMTF1, DNAI3, DNAJA1, DNAJB11, DNAJB14, DNAJC11, DNAJC14, DNAJC18, DNAJC22, DNAJC27, DNAJC30, DNAJC6, DNMBP, DNTTIP2, DOC2A, DOK4, DOLPP1, DPH3, DPP9, DPYD, DPYSL2, DR1, DRAM2, DRG1, DSC2, DSTYK, DTNA, DUOXA1, DUSP3, DYM, DYNC1LI1, DYNLL2, E2F6, ECE2, ECI1, ECPAS, EDEM2, EDNRA, EDRF1, EEF1A1, EEF1AKMT3, EEIG2, EFEMP2, EFHD1, EFNA1, EFR3A, EGFR, EGLN3, EGR1, EHBP1, EHMT1, EI24, EIF2AK3, EIF4A3, EIF4E3, EIF4EBP2, EIF5, ELAC2, ELAVL1, ELAVL4, ELMO1, ELMOD2, ELOVL4, ELOVL5, ENC1, ENDOD1, ENDOU, ENKUR, ENTPD5, EPHX2, ERAP2, ERCC3, ERCC6L2, ERI1, ERLIN1, ERLIN2, ERP44, ERRFI1, ESAM, ESRRA, ESS2, ESYT3, ETF1, ETV5, EXOC3L4, EXOSC3, EXT2, EXTL2, EZH1, EZR, F11, FADS1, FAHD1, FAM107B, FAM110A, FAM124B, FAM131A, FAM135B, FAM151B, FAM167A, FAM168B, FAM174B, FAM177A1, FAM234A, FAM32A, FAM53C, FAM89A, FARP1, FASN, FBH1, FBLIM1, FBXL14, FBXL20, FBXL3, FBXL8, FBXO10, FBXO3, FBXO44, FBXO47, FBXW11, FBXW2, FCGRT, FECH, FEM1A, FEN1, FEZ2, FEZF2, FGB, FGD1, FGF2, FHL1, FHL2, FHL3, FIBIN, FITM2, FKRP, FLCN, FMO2, FMR1, FNBP1L, FOLR2, FOSB, FOSL2, FOXC2, FOXF1, FOXO4, FOXP1, FRG1, FRMD6, FRMD8, FSCN1, FSTL3, FTO, FUBP3, FUS, FUT1, FYB1, FZD1, GAB1, GABRB3, GABRP, GADL1, GALC, GALNT1, GAMT, GAN, GATA2, GBGT1, GCA, GCK, GDAP1, GDAP1L1, GDE1, GDF10, GDPD5, GFI1, GFOD2, GGA1, GGA3, GGCT, GIGYF1, GIGYF2, GIMAP5, GINS2, GINS4, GJA1, GJB2, GJB6, GJC2, GKAP1, GLCE, GLDC, GLG1, GLI1, GLO1, GLRX, GLRX5, GLTP, GLUL, GNA11, GNA12, GNAL, GNAO1, GNB1, GNG7, GNPDA1, GNPDA2, GNS, GOLGA1, GOLGA7, GOLPH3, GOSR2, GOT2, GPAM, GPAT4, GPC1, GPC4, GPHN, GPN1, GPR52, GPR61, GPR68, GPT2, GPX8, GRAMD1A, GRB10, GRHL1, GRIPAP1, GRPEL2, GRWD1, GSG1L, GSKIP, GTF2E2, GTF2H5, GTF2IRD2, GTF3C1, GTPBP3, GUCY1A1, H1-0, H1-3, H2AX, H2AZ1, HABP2, HABP4, HAO1, HAO2, HAS2, HAUS2, HAUS7, HBE1, HCFC2, HCLS1, HDAC8, HDDC2, HDGFL2, HEATR5A, HEATR6, HECTD3, HELLS, HHIP, HILPDA, HINT3, HIPK4, HLX, HMG20A, HMGB2, HMGCS2, HMGN2, HNRNPA1, HOXA10, HOXA9, HOXD11, HOXD9, HPCAL4, HSD17B7, HSD3B7, HSDL1, HSP90B1, HUWE1, HYKK, IFI44L, IFITM10, IFITM3, IFNAR1, IFRD2, IFT88, IGF2, IGFBPL1, IL10RB, IL22RA1, IL27, IMMT, IMP4, INPPL1, INSIG1, INTS4, INTS7, IPO5, IQCK, IQGAP1, IRAG1, IRAK4, IRF1, ISCU, ITCH, ITGA5, ITPRIP, ITSN2, JAM3, JARID2, JOSD1, JPT1, KANK2, KANK4, KAT7, KCMF1, KCNA2, KCNE1, KCNE4, KCNIP2, KCNJ10, KCNJ2, KCNK1, KCNMB1, KCNMB4, KCNRG, KCTD10, KCTD11, KCTD13, KCTD18, KCTD20, KCTD4, KCTD7, KCTD9, KDELR2, KDR, KHDC4, KHNYN, KIAA0319, KIAA1143, KIF15, KIF3C, KIT, KLHDC1, KLHL13, KLHL18, KLHL29, KLKB1, KMT5A, KNOP1, KPNA2, KPNA6, KRAS, KRCC1, KRR1, KRT6A, KRT80, KRT82, KRT85, KRT86, KRTAP11-1, KRTCAP3, LAMA5, LAMP2, LAMTOR1, LARGE2, LARP1, LARS2, LASP1, LATS1, LCORL, LDAF1, LDB3, LDLR, LEP, LFNG, LGALS3BP, LHFPL2, LIG4, LIMA1, LIMD2, LIMK2, LIN52, LIN7C, LITAF, LIX1L, LLGL2, LMAN1L, LPL, LRATD2, LRIF1, LRP8, LRRC2, LRRC20, LRRC41, LRRC47, LRRC57, LRRC71, LRRFIP1, LRRK1, LRRN4CL, LSM14A, LSM3, LTBP3, LYPD1, LYPLA1, LZTS3, M6PR, MACO1, MACROH2A2, MAGI3, MAGOHB, MAK16, MAL2, MAMDC2, MAMSTR, MAN1A1, MAN1C1, MAOB, MAP1LC3B, MAP2K3, MAP2K5, MAP2K6, MAP3K5, MAPK14, MAPK8, MAPKAPK3, MARCHF3, MARCHF7, MARK1, MASP1, MAT2A, MAVS, MB, MBD2, MBLAC2, MBNL2, MBP, MC2R, MCFD2, MCL1, MCM2, MCM8, MCOLN2, MED11, MED12, MED13L, MED27, MEF2A, MEN1, MEOX1, MEOX2, MESD, METTL14, MFSD6, MGAT1, MIA3, MICALL1, MID1, MIGA2, MINDY1, MINDY2, MIP, MIS12, MITF, MKNK1, MLEC, MLF2, MLLT11, MLPH, MMADHC, MOB3C, MOCS1, MOK, MON1B, MORC3, MPP7, MPZ, MPZL1, MPZL2, MPZL3, MRAP2, MRAS, MRPL34, MRPL38, MRPL46, MRPL49, MRPL51, MRPL57, MRPS27, MRPS5, MRTO4, MSANTD4, MSN, MTA1, MTA2, MTARC2, MTERF4, MTFP1, MTFR1, MTMR2, MTMR3, MTMR4, MTMR6, MTPN, MX2, MXD1, MYF5, MYLIP, MYO6, MYO9B, MYOC, MYOZ3, NAA50, NAB1, NACA, NAGPA, NAIF1, NANOS3, NAP1L4, NAP1L5, NAPB, NARS1, NCALD, NCBP1, NCEH1, NCF2, NCK2, NCMAP, NCOA4, NDE1, NDRG4, NDST1, NDST3, NDUFAF6, NECAP1, NECAP2, NEDD1, NEK4, NET1, NFATC3, NFE2, NFE2L1, NFE2L2, NGFR, NGRN, NHERF1, NHLRC2, NID2, NIFK, NIP7, NIPSNAP1, NKAIN1, NKAPL, NKD1, NKIRAS2, NKRF, NKX2-1, NLGN2, NLK, NLRP12, NLRX1, NMD3, NMT2, NOAZFP, NOB1, NOL10, NOL12, NOL4, NOP10, NOXA1, NPC1, NPEPL1, NPEPPS, NPLOC4, NPM3, NR0B1, NR4A3, NRAS, NRIP3, NRSN1, NRXN2, NSD3, NSFL1C, NSRP1, NSUN2, NSUN4, NT5C2, NTF3, NUCLEOLIN, NUDT17, NUDT3, NUDT4, NUDT7, NUDT9, NUP107, NUP188, NUP210, NUP43, NUP58, NUPR2, NWD1, NXN, OASL, OBI1, OCIAD1, OCIAD2, ODC1, OGA, OGDH, OGDHL, OGFOD1, OGG1, OLFML1, OMA1, OPCML, ORAI3, ORMDL1, ORMDL3, OSBP2, OTOL1, OVOL1, P2RX4, P4HA1, P4HA3, P4HB, PABPC4, PABPN1, PACRGL, PACSIN1, PACSIN2, PALM2AKAP2, PAPOLA, PAQR3, PAQR8, PARD6G, PARG, PARP1, PATJ, PATL1, PATZ1, PAXIP1, PBK, PCBP1, PCBP4, PCDH1, PCDHGC3, PCGF2, PCGF5, PCM1, PCMTD1, PDCD6, PDE1B, PDE4B, PDE6A, PDGFRL, PDHA1, PDHX, PDIA4, PDK2, PDLIM7, PDRG1, PDXDC1, PDZD8, PEG10, PELI1, PELO, PEX11A, PEX13, PEX26, PEX5, PFKFB2, PFKFB3, PFN1, PGAM1, PGLYRP2, PGM5, PGPEP1, PGRMC2, PGS1, PHC1, PHETA2, PHF12, PHF13, PHF2, PHF20, PHLDB1, PHLDB3, PHYHIP, PI15, PI4K2A, PIGM, PIGS, PIGU, PIK3CG, PIK3IP1, PIK3R2, PILRA, PITPNB, PITX3, PKD2, PKIB, PKN1, PLA2G12A, PLA2G15, PLA2G4D, PLA2R1, PLAAT1, PLAAT3, PLCB3, PLCD1, PLEKHA1, PLEKHA6, PLEKHB2, PLEKHM2, PLEKHO2, PLET1, PLSCR3, PLTP, PLXNB2, PMM2, PNOC, PNRC1, POFUT1, POFUT2, POFUT3, POGK, POGLUT1, POGZ, POLD3, POLDIP3, POLE3, POLR1B, POLR1C, POLR1D, POLR3A, POLR3GL, POMGNT2, POMK, POPDC2, POSTN, POU2AF1, PPARA, PPARGC1A, PPIL2, PPIL4, PPIP5K1, PPM1H, PPM1K, PPP1CB, PPP1R10, PPP1R11, PPP1R18, PPP1R3C, PPP1R8, PPP2R5C, PPP6R3, PQBP1, PRAME, PRDM8, PRDX6, PRELID2, PRELID3B, PRICKLE1, PRKAB1, PRKACA, PRKCB, PRKN, PRL, PRMT1, PRND, PRNP, PROCA1, PRP4K, PRPF38A, PRPF40A, PRPSAP1, PRR13, PRRT1, PRSS35, PRUNE2, PSAPL1, PSMD10, PSME4, PSTPIP2, PTBP1, PTGER4, PTGS1, PTGS2, PTK2, PTPRC, PTPRU, PUF60, PYROXD1, QRICH1, QSOX1, R3HDM4, RAB10, RAB11FIP2, RAB13, RAB22A, RAB2B, RAB33A, RAB33B, RAB35, RAB36, RAB39B, RAB6A, RAB7B, RAB8B, RABEP1, RABGAP1, RAD18, RAD23B, RAD51AP1, RAD9A, RALY, RANBP10, RANBP3, RANGAP1, RAP2A, RAP2B, RAP2C, RAPGEF2, RAPGEF4, RARG, RASD2, RASIP1, RASL10A, RASSF2, RASSF5, RAVER1, RB1CC1, RBBP5, RBFOX3, RBM7, RCAN1, RCC2, RCE1, RCN2, RDH8, RDX, REEP1, REEP3, REM1, RERG, RETREG2, REXO1, REXO4, RFC5, RFX4, RGS14, RHBDL2, RHOJ, RHOQ, RHOU, RICTOR, RIIAD1, RIPOR3, RIT1, RMDN3, RMND1, RNASET2, RND1, RNF10, RNF115, RNF122, RNF128, RNF14, RNF168, RNF175, RNF185, RNF20, RNF6, ROBO1, RORC, RP2, RPA1, RPE65, RPGRIP1L, RPL7, RPRD1B, RPS26, RPS6KA5, RRM1, RRN3, RRS1, RSPH10B, RSRP1, RTF1, RTN4, RUBCNL, RXRB, S1PR3, SALL2, SAP130, SAP18, SARM1, SARNP, SASH3, SASS6, SATB1, SBDS, SCAMP4, SCARA3, SCARB1, SCARB2, SCD5, SCFD2, SCGN, SCN2A, SCN4B, SCO1, SCRN1, SCYL3, SDC1, SEC24A, SEH1L, SELENOK, SELENOT, SEMA6D, SEPTIN11, SEPTIN6, SERPINA11, SERPINA12, SERPINE1, SERPINH1, SERTAD3, SERTAD4, SETMAR, SEZ6, SF1, SF3B1, SFSWAP, SFT2D2, SFTPA1, SFXN2, SFXN4, SGCE, SGK1, SGO2, SGSH, SGSM1, SHC1, SHF, SHLD2, SHPRH, SHQ1, SIK3, SINHCAF, SIRT1, SIRT6, SIX1, SKA1, SKIL, SLA, SLA2, SLBP, SLC12A3, SLC12A5, SLC12A7, SLC13A3, SLC13A4, SLC14A1, SLC16A1, SLC16A7, SLC17A2, SLC18A2, SLC1A1, SLC1A4, SLC22A11, SLC22A23, SLC25A15, SLC25A20, SLC25A25, SLC25A26, SLC25A39, SLC25A44, SLC28A1, SLC28A2, SLC30A5, SLC30A7, SLC31A1, SLC34A1, SLC35A2, SLC35A3, SLC35A4, SLC35A5, SLC35B1, SLC35B2, SLC35E3, SLC37A3, SLC38A12, SLC38A2, SLC39A14, SLC39A7, SLC39A9, SLC40A1, SLC43A3, SLC44A2, SLC47A2, SLC4A7, SLC6A1, SLC6A2, SLC71A2, SLC7A6, SLC7A8, SLC8B1, SLC9A4, SLCO2B1, SLK, SLTM, SLU7, SMAD1, SMAD5, SMARCAD1, SMCO4, SMG7, SMG8, SMOC1, SMPD3, SMYD1, SNAI1, SNAP23, SNAP25, SNAPC1, SND1, SNRNP40, SNU13, SNX11, SNX12, SNX16, SNX18, SNX20, SOHLH1, SON, SORL1, SOX5, SP140L, SP2, SP3, SPAG9, SPARC, SPATA2, SPCS1, SPG21, SPIN1, SPOCK1, SPOCK2, SPON1, SPRY1, SPRYD4, SPSB1, SPTA1, SPTLC1, SRD5A1, SRPK1, SRSF1, SRSF2, SRSF6, SS18L1, SSBP3, SSR1, SSR2, SSR3, ST13, STAC3, STAMBP, STAR, STARD13, STARD7, STARD9, STAT1, STAT3, STAU2, STIM1, STING1, STK24, STK26, STK33, STK38, STK38L, STMN3, STMN4, STMP1, STON1, STRBP, STRIP1, STRN3, STX12, STX5, STX6, STX7, SUB1, SUGP2, SULT4A1, SUMF2, SUMO1, SUPT16H, SUPT4H1, SUPT7L, SUSD4, SUSD6, SV2B, SVOP, SYK, SYNC, SYNGR2, SYNGR4, SYNPR, SYNRG, SYP, SYPL1, SYT11, SYT4, TADA1, TADA2A, TAF9, TANK, TAP1, TATDN3, TAX1BP3, TBC1D1, TBC1D10C, TBC1D2, TBC1D20, TBCC, TBCCD1, TBCE, TBCEL, TBX21, TBXA2R, TCAF1, TCEANC2, TCF15, TCF23, TCF7, TCHP, TCN2, TCOF1, TCTA, TDG, TENT4A, TESC, TEX15, TFAP2A, TFAP2C, TFAP4, TFDP1, TFF2, TGFB3, TGFBR1, TGFBR2, TGFBRAP1, TGIF1, TGOLN2, THAP2, THAP6, THBD, TIA1, TICAM2, TIFA, TIGAR, TIMM22, TIPE1, TIPIN, TLE3, TLK2, TM6SF1, TM7SF3, TM9SF2, TM9SF3, TM9SF4, TMBIM1, TMBIM6, TMCC1, TMED1, TMED10, TMED4, TMED9, TMEM101, TMEM109, TMEM11, TMEM117, TMEM120A, TMEM120B, TMEM128, TMEM144, TMEM14A, TMEM177, TMEM185B, TMEM186, TMEM208, TMEM220, TMEM222, TMEM231, TMEM234, TMEM25, TMEM41B, TMEM43, TMEM50A, TMEM54, TMEM63A, TMEM68, TMEM94, TMEM98, TMEM9B, TMOD2, TMX4, TNFRSF10D, TNFRSF1B, TNFRSF21, TNFSF8, TNKS2, TNS1, TNXB, TOB2, TOMM20, TOP3A, TP53, TPD52L2, TRADD, TRAF3, TRAF3IP3, TRAIP, TRAPPC11, TRAPPC2L, TRAPPC6B, TRAT1, TREM1, TRIB1, TRIB2, TRIB3, TRIM2, TRIM32, TRIM6, TRIT1, TRPM6, TRPS1, TRPV6, TRRAP, TSC22D1, TSLIG3A, TSLIG3C, TSNAX, TSPAN1, TSPAN12, TSPAN14, TSPAN15, TSPAN33, TSPAN7, TSPYL2, TSR2, TTC13, TTC14, TTLL3, TTLL4, TUBA1A, TUBAL3, TUBGCP5, TUFT1, TVP23A, TVP23B, TXNIP, TXNL4A, TXNRD1, TYMS, TYRO3, U2AF1, UBE2C, UBE2G1, UBE2G2, UBE2N, UBE2O, UBE3A, UBE3C, UBE3D, UBQLN1, UBXN2A, UEVLD, UGT2A3, UGT8, UHRF1, UNG, UPB1, UPF3A, URB1, URB2, USH2A, USP10, USP12, USP18, USP19, USP22, USP28, USP3, USP39, USP46, USP53, UTP15, UTP23, VASH2, VAT1, VCAM1, VCL, VCPKMT, VEZF1, VEZT, VGLL4, VIPAS39, VKORC1L1, VMA12, VMA21, VMA22, VPS25, VPS26C, VPS35, VPS36, VPS37A, VPS41, VPS45, VPS4B, VRK3, VSTM1, VSTM2A, VWA1, WASF2, WASF3, WASL, WDFY2, WDR43, WDR55, WDR75, WFIKKN2, WHAMM, WHR1, WIF1, WIPF1, WIPI2, WNT11, WTAP, WWP2, XRCC2, YARS2, YBX1, YIPF2, YOD1, YTHDF3, YWHAG, ZACN, ZAP70, ZBTB43, ZBTB44, ZBTB5, ZC3HC1, ZDHHC14, ZDHHC3, ZFAND2A, ZFP36L1, ZFX, ZHX1, ZIC2, ZMAT4, ZMYM3, ZMYM6, ZNF148, ZNF19, ZNF226, ZNF362, ZNF384, ZNF483, ZNF527, ZNF555, ZNF592, ZNF638, ZNF691, ZNF706, ZNF740, ZNF784, ZNF821, ZNRF4, ZPBP2, ZRANB1, ZSCAN12, ZSCAN2, ZYG11B, ZZZ3
